Paper: PMC6785579
Gene lists read by software from the paper's tables and supplementary files (Rummagene). Names were converted to human gene symbols, whatever the organism studied; row order is not kept.

Column: 787_2018_1215_MOESM1_ESM.docx-2-
Caption: Supplementary material 1 (DOCX 39 kb)
Genes (19): RPS28, RPS16, RPS29, HTR1E, RPS23, RPS25, RPS18, RPS20, RPS24, FAU, RPS5, RPS27, RPS19, RPS26, RPS17, RPS15, RPS21, PSMD1, RPS13
